Paper: PMC2268245
Source: Rummagene, which extracts columns of genes from supplementary tables. Genes are given as human symbols even where the study used another organism, and not in the table's order.

Column: pgen.1000031.s004.xls-MER85-associated_genes-Closest_gene_start
Caption: gene database, we located the transcription start site closest to each identified MER85 element (**Table S4**)  Locations of human MER85 elements and MER85-associated genes.(0.09 MB XLS)  Click here for additional data file
Genes (502): ABCB5, ABI1, ACAD11, ACKR3, ADAM7, ADAMTS20, ADAMTS5, ADCYAP1, ADGRB3, ADGRL2, ADGRL3, ADM, AGFG1, AGPS, AGRP, AJAP1, ALK, ANAPC16, ANKRD28, ANLN, ANO3, ANXA13, AP3S1, APOB, ARAP2, ARRDC3, ASB3, ASPH, ASTE1, ATG10, ATOX1, ATP10A, ATP12A, ATP8B1, ATXN1, BARD1, BCAT1, BCL11A, BDKRB2, BIRC5, BMP15, BMP2K, BMPER, BRINP3, BRMS1L, C1QBP, C1orf174, C21orf91, C3orf38, C4orf33, CAB39, CABYR, CACNA1A, CACNA1E, CADM1, CAMK2D, CAPN13, CARD11, CBLN2, CBLN4, CCDC59, CD44, CD46, CD55, CD9, CDH18, CDH20, CDH22, CDH6, CDK17, CEMIP2, CEP128, CERS3, CHORDC1, CHST9, CISD2, CLCN5, CNGA1, CNTNAP5, COA6, COL22A1, COL9A1, COX7C, CPAP, CPEB4, CPO, CREB3L2, CSMD1, CSMD3, CTNND2, CTSB, CYP24A1, CYP46A1, CYRIA, DCAF12L1, DCAF12L2, DCANP1, DCN, DDX1, DDX53, DEPDC1B, DGKB, DHODH, DHRSX, DKK2, DMD, DMRTA1, DNAH5, DNAJC1, DNER, DNMT3A, DOCK10, DOCK4, DPF1, DPH5, DPP6, DPPA4, DSCAM, DUSP5, DZIP1, E2F6, EFNA5, EIF1B, EIF4G2, ELF2, ENTPD4, EPHA4, EPHA6, ERC1, ERCC6, ERICH3, ERMP1, ESCO1, ESR1, EVC2, EYS, FAM133A, FAM13C, FAM47A, FAM47C, FAM9A, FAM9B, FAT3, FBP2, FBXL22, FBXL5, FBXW10B, FGF12, FGFR2, FHIT, FIG4, FOXP2, FPGT, FSHB, FSHR, GAB1, GABRG1, GADD45A, GADL1, GALNT13, GALR1, GATA3, GC, GEM, GEMIN8, GFPT1, GFRA2, GFRA4, GOT2, GPC3, GPR158, GPRC5B, GRID1, GRID2, GRIK2, GRIN2A, GRIN2B, GRM7, GYPC, H1-8, HACE1, HAO1, HDAC4, HHAT, HPSE2, HS3ST4, HTR1A, IGFL2, IGSF11, IKZF2, IL12A, IL1RAPL1, IL1RAPL2, IL20RB, IMMP2L, IMPACT, INMT, INPP4B, INSIG2, INTS7, INTS8, IRX3, IRX6, ISL1, ISOC1, ISX, JCAD, KCNJ6, KCTD18, KHDC1, KLHDC7A, KLHL1, KLHL29, LANCL1, LAS1L, LDLRAD4, LEMD3, LGALS9, LIG4, LMO7, LONP2, LPAR3, LRATD1, LRATD2, LRFN5, LRRC4C, LRRTM1, LRRTM2, LRRTM3, LSM14A, LTBP1, MAD1L1, MAK, MAL2, MAOA, MAP3K7CL, MAP4K3, MAP4K4, MARF1, MARS2, MAT2B, MBD2, MBIP, MCC, MCOLN2, MCPH1, MDGA2, MED13L, MEDAG, MEOX2, MGAT4C, MGMT, MMUT, MS4A2, MSI2, MSRA, MSTN, MTFR2, MVB12B, MYNN, MYO3B, NAALADL2, NAPB, NCAM2, NDUFAF5, NDUFS4, NEBL, NEK3, NETO1, NFAT5, NFIA, NFIL3, NLGN1, NLGN4X, NLRP7, NOC3L, NOMO2, NOS2, NPTX2, NPY, NRG2, NRSN1, NRXN3, NT5C2, NTNG2, NXPE2, OGFRL1, OPCML, OPHN1, OPN4, OR11H1, OR11H12, OR13J1, OR4Q3, OR5AN1, OR5AS1, OR8D1, OXA1L, P4HA3, PALLD, PAQR5, PARVA, PAX3, PCDH15, PCDH17, PCDH9, PCLAF, PDZD8, PENK, PEX7, PHF21A, PHF3, PIGU, PIGY, PIK3C3, PILRA, PITPNC1, PITRM1, PITX1, PLCZ1, PLD5, PLS1, PLXDC2, PMAIP1, PNMA3, POF1B, POFUT3, PPDPFL, PPP2R5E, PPP4R3A, PRIM2, PRKCQ, PRKN, PROX1, PRR16, PSD2, PSMD1, PSMD7, PTK2, PTPN4, PUS7, QTGAL, RAB2A, RAB32, RAB6C, RANBP17, RANBP2, RAPGEF3, RASA1, RBM43, RCAN1, RHBDD1, RHEB, RNF113B, ROBO2, RP1L1, RPA4, RPE, RPL10L, RPL34, RPS3A, RPS6KA6, RPS6KB1, SCAF11, SCD5, SCLY, SCN7A, SDK1, SEC14L5, SEC23IP, SEL1L, SEMA3C, SENP7, SERBP1, SERTAD4, SETBP1, SFMBT2, SFT2D1, SGIP1, SGPP2, SH2D4A, SH2D4B, SH3BGRL, SH3RF1, SI, SIAH1, SIRPB2, SLC25A15, SLC26A7, SLC28A3, SLC31A1, SLC35F4, SLC38A1, SLC39A8, SLC8A1, SLC9A8, SMOC2, SNRNP70, SNTG1, SNX16, SOX5, SOX9, SPIN1, SPTLC2, SRGAP1, SRY, STARD3NL, STAT4, STK24, STK31, STRADB, STRBP, SUB1, SUCLG1, SUGT1, SVIL, SYNC, SYNDIG1, SYT14, TAFA1, TANC2, TCAIM, TCERG1, TEC, TENT5B, TEX35, TFEC, TGM3, THBS2, TIGD2, TJP1, TMED5, TMEM108, TMEM116, TMEM132B, TMEM132C, TMEM132E, TMEM135, TMEM255A, TMPO, TMTC2, TNFRSF10D, TOM1L1, TOX2, TPCN2, TPH2, TPTE2, TRDN, TRHDE, TRIB2, TRIM67, TRIP11, TRIP12, TRPM8, TRPS1, TSC22D3, TSHR, TSLIG3A, TSPAN5, TTC21B, TUBA3C, TVP23B, TWIST1, TXK, TYW3, UCP3, UGT8, UNC13B, USP38, USP6NL, USP9X, UST, VCL, VRK2, VSTM2A, VWC2, WDR72, WIF1, XIRP1, XPNPEP1, XPR1, XYLT1, YTHDC2, YWHAB, ZBTB18, ZBTB20, ZBTB7C, ZC3H13, ZCCHC4, ZEB2, ZFP64, ZNF37A, ZNF430, ZNF439, ZNF440, ZNF471, ZNF516, ZNF536, ZNF655, ZNF678, ZNF700, ZP4
